Gene lists read by software from the paper's tables and supplementary files (Rummagene). Names were converted to human gene symbols, whatever the organism studied; row order is not kept.

Genes (18): ESAM, SLC7A5, DIPK2B, FOXF2, PLXDC1, ACE, ZBTB41, LAMC3, TMEM204, DOCK6, BBIP1, ROBO4, SLC2A1, CDH5, DAPK3, PFKL, AGRN, FLT4
Column: DataSheet2.pdf-0-Unnamed_0

Genes (55): TMEM204, CDH5, MYCT1, DIPK2B, HEYL, EXOSC2, NOTCH4, CSAG1, LRRC32, NMUR1, APLN, FZD10, KANK3, TM4SF18, MIXL1, LAMC3, PCDH12, FGD5, ESAM, ARHGEF15, MMP25, MMRN2, ROBO4, ACVRL1, HSPA12B, FOXQ1, ADCY4, MRRF, GPR4, DPEP1, SLC7A5, GIPC3, HCAR1, FLT4, FCMR, FOXL1, RASIP1, EXOC3L1, PDGFB, ACE, GRAP, CLEC14A, SPAAR, ANGPT2, ADGRL4, FOXF2, RGS5, CD34, TBXA2R, BCL6B, GALNT18, PEAR1, EMCN, TNFRSF4, CYSLTR2
Column: DataSheet2.pdf-0-Unnamed_2

Genes (46): GJA4, DENND6A, FLT4, THOC2, ESRRA, CLDN5, RASIP1, ZNF644, FOXS1, TBX2, LAMC3, COXFA4L2, SOX18, JAG2, CLEC14A, NSUN3, PMS1, ZZZ3, S100PBP, ROBO4, RPAP2, TMEM204, GPR4, PPP1R37, RLIM, ZNF503, PFKL, PGAP6, HRC, PTP4A3, DENND1B, COX4I2, ARK2N, PIK3C3, ESAM, STK25, HIGD1B, GIPC3, CORO1B, FZD10, CEP70, EXOC3L1, DNAI4, SLC7A5, GRIN2D, MOCS1
Column: DataSheet2.pdf-0-Unnamed_4

Genes (67): MADCAM1, CCM2L, GCAT, DPEP1, FAM20B, GGT5, CHST12, DCBLD1, EPAS1, BCL6B, ROBO4, SLC38A5, FLT4, MYCT1, MYLK2, SRARP, ZMYM1, TIE1, MOB2, ECSCR, PDGFB, COXFA4L2, ETAA1, BCAP31, CLEC14A, IGFBP1, CLDN5, SLC6A12, EDN1, GYS1, C1QTNF1, PMS1, ESAM, RASIP1, MT1M, CSAG1, CAPN7, GNPTG, DIPK2B, CHLSN, RGS5, TMEM204, COQ9, TRIM33, SMC2, EIF3K, NOTCH4, SLC7A5, CDH5, ACVR2A, GRAP, SLC3A2, MMP25, HIGD1B, APLN, ICAM2, B4GALT7, LAMTOR4, MOCS1, MMP28, SLC2A1, EXOC3L1, COX4I2, MT3, AFAP1L1, MT1X, LAMC3
Column: DataSheet2.pdf-0-Unnamed_6

Genes (22): JUN, ARPC2, CHST13, HNF1B, SMIM38, ANKRD1, EGR1, GPER1, LRRN2, GLI4, SPOCK2, TACR2, NIP7, DHRS4, CREB5, BRF1, YWHAE, SH2D2A, CARD8, TNFAIP3, MIF, RHBDL1
Column: DataSheet4.pdf-0-GeneSymbol

Paper: PMC13649380
